Source: Rummagene, which extracts columns of genes from supplementary tables. Genes are given as human symbols even where the study used another organism, and not in the table's order.

Genes (5): MSLN, PROM1, CD38, CD19, CD7
Column: fimmu-15-1354825.nxml--Target

Genes (7): PTPN6, CD52, CD7, CD38, TGFBR2, NCOR2, IL6
Column: fimmu-15-1354825.nxml--Other_genes

Paper: PMC10914996
